Paper: PMC9426548 (part 2 of 3)
Gene lists read by software from the paper's tables and supplementary files (Rummagene). Names were converted to human gene symbols, whatever the organism studied; row order is not kept.

Column: Table1.xlsx-Grey60-gene
Caption: Click here for additional data file
Genes (1538): ABCA3, ABCB4, ABCC5, ABCD3, ABHD17C, ABLIM3, ABRA, ACAA2, ACADL, ACADVL, ACER3, ACHE, ACKR1, ACO2, ACOX2, ACSS1, ACSS2, ACTA1, ACTC1, ACTG2, ACTL6A, ACTN2, ACTN3, ACTR2, ACVRL1, ACYP2, ADAM33, ADAMTS20, ADAMTSL3, ADCY1, ADCY2, ADCY4, ADCY9, ADGRB3, ADGRD1, ADGRF4, ADGRV1, ADH1B, ADH1C, ADHFE1, ADIPOQ, ADSS1, ADSS2, AEBP2, AFAP1L2, AGA, AGAP1, AGBL1, AGK, AGPS, AGT, AHCTF1, AIM2, AJUBA, AK1, AK2, AK4, AKAP1, AKAP6, AKR1B1, ALCAM, ALDH1L1, ALDH2, ALDH5A1, ALDH6A1, ALDH7A1, ALPK3, AMIGO1, AMIGO2, AMMECR1, AMOT, AMPD1, ANGPTL1, ANGPTL7, ANK1, ANKEF1, ANKLE2, ANKRD1, ANKRD2, ANKRD23, ANO5, ANXA2, ANXA3, AOX1, AP1S2, APBB1, APLNR, APOBEC2, APOD, AQP1, AR, ARFGEF2, ARFIP1, ARHGAP36, ARHGAP6, ARHGEF10L, ARL11, ARL14, ARL6, ARL6IP1, ARL6IP5, ARMC1, ARMC8, ARNT2, ARPC1A, ARPC5, ARPP19, ARRDC2, ARSI, ARSJ, ART3, ARX, AS3MT, ASB10, ASB12, ASB2, ASB5, ASB8, ASB9, ASPA, ASPH, ASPHD2, ATF6B, ATL3, ATP10D, ATP13A3, ATP1A2, ATP1B4, ATP2A1, ATP2B2, ATP2C1, ATP2C2, ATP6V0E2, ATP6V1C1, ATXN3, AXDND1, AZIN1, B3GLCT, B3GNT5, B4GALT1, BAIAP2L1, BBS7, BCL10, BCL11B, BCO2, BEAN1, BEND5, BEND6, BEND7, BEST3, BEX2, BHLHE40, BHMT2, BICD2, BIN1, BMAL2, BMP2, BMP2K, BMP5, BMPER, BMX, BNC1, BOC, BPGM, BPNT2, BRMS1L, BTG2, BTG3, BZW1, C10orf71, C11orf71, C12orf75, C14orf132, C15orf61, C16orf89, C19orf12, C1GALT1, C1QTNF2, C1orf105, C1orf115, C1orf21, C1orf226, C1orf56, C1orf74, C21orf91, C22orf39, C3, C3orf18, C4orf54, C6, C6orf141, C7, C8orf76, CA2, CA3, CACNA1S, CACNB1, CACNG1, CALML6, CALR, CALU, CAMK2B, CAND2, CAP2, CAPN3, CAPN6, CARNS1, CASP6, CASQ1, CASQ2, CASTOR2, CAT, CAV2, CAV3, CAVIN2, CAVIN4, CBFA2T3, CBX7, CCDC110, CCDC126, CCDC134, CCDC69, CCDC85A, CCDC88C, CCDC9B, CCL19, CCL21, CCL28, CCN5, CCNYL1, CD109, CD300LG, CD36, CD44, CD47, CD58, CD9, CD99L2, CDC50B, CDC73, CDCA4, CDH5, CDK5R1, CDK6, CDK9, CDKN1C, CDNF, CDO1, CENPV, CEP126, CEP43, CEP85, CEP85L, CES1, CFAP20DC, CFAP95, CFD, CFL1, CFL2, CGAS, CHCHD10, CHGB, CHI3L2, CHIC2, CHMP4C, CHRDL1, CHRDL2, CHRNA1, CHST11, CHST2, CILP, CIPC, CKM, CKMT2, CLCN4, CLDN1, CLDN5, CLEC10A, CLEC14A, CLEC4G, CLGN, CLIC4, CLIC5, CLTCL1, CLTRN, CLXN, CLYBL, CMA1, CMYA5, COG3, COL17A1, COL27A1, COL4A4, COL4A5, COL4A6, COL7A1, COLGALT2, COMMD2, COMMD8, COQ10A, COQ8A, COQ9, CORO1C, CORO2A, CORO6, COX11, COX20, COX6A2, COX7A1, CP, CPEB1, CPED1, CPLX1, CPXM2, CR1, CRACDL, CRAT, CRLF3, CRY2, CRYAB, CSNK1G3, CSRP3, CTNNA3, CTPS2, CTSF, CTSG, CTSV, CTTNBP2NL, CUEDC1, CUTC, CXADR, CXCL1, CXCL16, CXCL6, CXCL8, CXXC5, CYB5R2, CYP27B1, CYP27C1, CYP2J2, CYP4F12, CYSTM1, DAAM2, DACH1, DAGLB, DBR1, DCAF10, DCAF17, DCAF6, DCBLD1, DCUN1D2, DCUN1D5, DDIT4, DDIT4L, DDN, DDO, DDX18, DDX42, DDX55, DELE1, DENND5B, DEPDC7, DEPTOR, DES, DGKD, DGKH, DHRS2, DHRS7C, DIP2B, DIPK1B, DIRAS1, DIS3L, DISP1, DLG1, DLK1, DLX2, DMD, DMRT2, DNAAF4, DNAH5, DNAJA4, DNAJB5, DNAJC19, DNALI1, DNASE1L1, DNMT3B, DOK5, DOK7, DPP10, DPT, DPY19L4, DR1, DSE, DSG4, DTD2, DTNA, DUSP26, DUSP28, DUSP3, DYNLT2B, DYSF, ECH1, ECHDC2, ECHDC3, ECI2, ECRG4, ECSCR, EDN3, EDNRB, EEF1A2, EFHD1, EFNA1, EFNB2, EGF, EGFL6, EGFLAM, EGLN1, EGLN3, EGR1, EIF2S3, EIF4E, EIF4G3, EIF5A2, ELAVL2, ELF1, ELMOD2, EMCN, EML5, EMX2, EN1, EN2, ENAH, ENC1, ENG, ENO3, ENTREP1, EPB41L4B, EPM2A, ERFE, ERO1A, ERVMER34-1, ESAM, ESR1, ESRRG, ETFDH, ETFRF1, ETNK1, ETNPPL, EVA1A, EXOC2, EXT2, EXTL1, EYA4, F10, F11R, F3, F8, FABP3, FADD, FAM107A, FAM110B, FAM149A, FAM162B, FAM169A, FAM228B, FAM229B, FAM78A, FAM91A1, FANCF, FAT2, FBLN1, FBP2, FBXO32, FBXO40, FBXO45, FBXO46, FCGRT, FEM1A, FGF1, FGF9, FGFBP2, FHL1, FHL3, FILIP1, FITM1, FJX1, FKBP14, FLNC, FLRT3, FMNL2, FMO2, FMR1, FNDC3B, FNDC5, FNTB, FOLR2, FOXE1, FOXQ1, FRAT1, FREM2, FRK, FRMD3, FRY, FRZB, FSCN1, FSD2, FTCDNL1, FTSJ1, FXYD1, FXYD6, FZD6, G0S2, G2E3, GABARAPL1, GABPB1, GADD45G, GALNT16, GALNT17, GALNT2, GALNT7, GAMT, GAS2, GDF10, GEN1, GFPT1, GGH, GGTA1, GHITM, GHR, GJA1, GJA4, GKAP1, GLIPR1, GMFB, GMPR, GMPS, GNAI1, GNAI3, GNB1, GNB5, GNG11, GNG12, GNGT1, GNPNAT1, GOLT1B, GOT1, GPAT2, GPATCH2, GPC3, GPD1L, GPD2, GPIHBP1, GPNMB, GPR137B, GPR146, GPR37, GPR87, GPRC5C, GPT2, GPX3, GRAMD2A, GRB10, GRB14, GRIP1, GSDME, GSKIP, GSN, GSTM3, GTF2H5, GYG1, GYPC, GYS1, HACD2, HAPLN1, HCAR3, HDAC4, HERPUD2, HES6, HEXIM2, HHATL, HIBADH, HJV, HLF, HMGB3, HMGCR, HMGCS2, HOXA1, HOXB7, HOXC6, HP, HPGDS, HRC, HS3ST3A1, HS3ST5, HSD17B2, HSD17B6, HSPA12B, HSPB2, HSPB3, HSPB6, HSPB7, HSPB8, HSPH1, HTATIP2, ICAM2, IDH2, IFFO1, IFI16, IFNLR1, IGF1R, IGF2BP2, IGF2BP3, IGFBP4, IGFBP5, IGSF10, IGSF11, IL11, IL17D, IL18, IL1RAP, IL22RA2, IL24, IL31RA, IL32, IL7R, ING2, INHBA, INHBE, INMT, INSIG1, INTS7, IP6K3, IQSEC1, IRS1, IRX3, ITCH, ITGA2, ITGA6, ITGA7, ITGB1BP2, ITGB8, ITIH4, ITIH5, ITPRID2, IVNS1ABP, JADE1, JADE3, JAG1, JPH2, KALRN, KANK3, KBTBD12, KCNA2, KCNA7, KCNAB1, KCNB1, KCNJ15, KCNN2, KCNN3, KCTD11, KCTD5, KDELR2, KHDRBS3, KIAA1549L, KIF16B, KIF21A, KIF26A, KIF3A, KL, KLB, KLC1, KLF15, KLF2, KLF3, KLF5, KLF7, KLHL18, KLHL31, KLHL34, KLHL40, KLHL41, KLHL6, KMT5A, KNL1, LAMB3, LAMC2, LAMP1, LAMP3, LARP6, LCLAT1, LDAH, LDB3, LDHD, LDLRAD3, LDOC1, LEMD1, LGI1, LHX6, LILRB5, LIMCH1, LIMK2, LIMS2, LIN54, LIN7C, LIPG, LMO1, LMO2, LMO3, LMO7, LMOD1, LMOD2, LMOD3, LONRF2, LOX, LPAR3, LPCAT1, LPCAT2, LPL, LRATD2, LRIG1, LRP11, LRP1B, LRP8, LRRC2, LRRC20, LRRC32, LRRC39, LRRC3B, LRRC4C, LRRC58, LRRC66, LRRC8D, LRRK2, LRRN4CL, LRTM1, LSP1, LSR, LTBP1, LTBP4, LTO1, LVRN, LYVE1, MAB21L2, MACROD1, MAGT1, MALT1, MAN1C1, MAN2A2, MAP1A, MAP2K4, MAP2K6, MAP3K14, MAP3K21, MAP3K7CL, MAP3K9, MAP4, MAPRE1, MAPT, MARCHF3, MARCO, MARK3, MARVELD2, MAST2, MB, MB21D2, MCEE, MCF2L, ME3, MEAK7, MED10, MED29, MED30, MEDAG, MEF2C, MEOX1, MESP1, MET, METTL5, METTL8, MEX3D, MFAP4, MFN1, MGAT2, MGP, MGST3, MIB2, MID1IP1, MIER1, MIS18A, MLIP, MLLT11, MLYCD, MMP1, MMP10, MMP12, MMP13, MMP27, MMP3, MMRN2, MOAP1, MOCOS, MORN5, MPC1, MPDZ, MPI, MPV17L, MR1, MRAS, MRE11, MRLN, MRPL13, MSMO1, MSX1, MT1M, MTAP, MTERF1, MTFR1, MTFR1L, MTLN, MTMR10, MTURN, MYADML2, MYBPC1, MYBPC2, MYBPH, MYF5, MYF6, MYH1, MYH11, MYH2, MYH3, MYH4, MYH6, MYH7, MYH7B, MYH8, MYL1, MYL11, MYL2, MYL3, MYL5, MYL6B, MYLIP, MYLK2, MYLK4, MYO10, MYO18B, MYO1B, MYO1E, MYO5A, MYO5C, MYOC, MYOD1, MYOM1, MYOM2, MYOM3, MYOT, MYOZ1, MYOZ2, MYOZ3, MYPN, MYRIP, MZT1, N4BP1, NATD1, NBEA, NCAM1, NCF2, NCKAP5, NDFIP2, NDN, NDNF, NDRG1, NDRG2, NDUFV2, NEB, NES, NETO2, NEURL2, NEXN, NFASC, NFIB, NFIC, NFIL3, NICN1, NIP7, NIPBL, NIPSNAP2, NIPSNAP3B, NKAPL, NKX2-5, NME7, NMRK2, NNMT, NOG, NOL3, NOS3, NOSTRIN, NOTCH4, NOVA1, NPC1, NPDC1, NPR1, NPR2, NPRL2, NR2F2, NR3C2, NR4A1, NRAP, NRAS, NRG2, NRIP2, NRIP3, NRN1, NT5E, NUDT16, NUP62CL, NXT2, OBSCN, ODF2L, OGN, OLIG1, OPN3, OSBPL1A, OSBPL3, OSBPL6, OSMR, OSR1, P2RX5, P2RY14, P3H2, P4HTM, PACRGL, PADI2, PAIP1, PALB2, PALMD, PALS1, PANX1, PARD6B, PARM1, PARVB, PAWR, PAX7, PBX1, PCBD1, PCDH7, PCK1, PCNT, PCNX2, PCOLCE2, PDE2A, PDE4DIP, PDE7A, PDGFD, PDHB, PDIA3, PDIA4, PDK2, PDK4, PDLIM3, PDLIM5, PDP1, PDPN, PDXDC1, PDZD8, PEAR1, PEBP1, PEBP4, PECAM1, PENK, PERM1, PEX13, PFKM, PGAM2, PGM1, PGM3, PGM5, PGR, PHF20L1, PHKA1, PHKB, PHKG1, PHYH, PHYHD1, PI16, PIBF1, PID1, PIK3CD, PIK3R3, PIP5K1B, PJVK, PKDCC, PKIA, PKIG, PKN1, PKNOX2, PLA1A, PLA2G2A, PLA2G4C, PLA2R1, PLAAT1, PLAAT3, PLAC9, PLAU, PLAUR, PLCB4, PLCD3, PLCD4, PLEK2, PLEKHA6, PLEKHB1, PLEKHF2, PLEKHM2, PLIN1, PLIN4, PLK2, PLN, PLOD2, PLP1, PLPP1, PLPP3, PLPP7, PLVAP, PMAIP1, PNP, PODN, PODXL, POLR1F, POLR3G, POLR3GL, POMGNT2, POPDC2, POPDC3, POU6F1, PPARG, PPARGC1A, PPDPFL, PPFIA4, PPIB, PPM1L, PPP1R14C, PPP1R1A, PPP1R3A, PPP1R3C, PPP1R3F, PPP1R9A, PRADC1, PRELID3B, PRELP, PRG4, PRIM2, PRKAA2, PRKAG3, PRKCD, PRKCI, PRKCQ, PRKDC, PRKRA, PRMT3, PROCR, PRPH2, PRPS2, PRR32, PRRG4, PRSS23, PRUNE2, PSMG1, PTBP3, PTGDS, PTGFRN, PTGIS, PTH1R, PTHLH, PTP4A3, PTPN13, PTPN5, PTPRF, PTPRN2, PTPRZ1, PUS7, PWWP3B, PYGL, PYGM, QTRT2, RAB22A, RAB31, RAB38, RAB3GAP1, RAB40B, RAB8A, RAB8B, RAB9B, RAC1, RAD21, RALGAPA2, RAMP2, RAMP3, RAP1GDS1, RAP2B, RAP2C, RAPSN, RARRES1, RASA2, RASD1, RASGEF1A, RASL12, RASSF10, RASSF3, RBFOX1, RBM12, RBM20, RBM24, RBM3, RBM47, RBP4, RBP7, RBPMS2, RCOR1, RDH10, RDH5, REEP1, REEP3, REL, REPIN1, RERGL, RGMA, RGN, RGS16, RGS20, RHBDL2, RHOJ, RILPL1, RIMKLA, RIMOC1, RLF, RMND5B, RNASE1, RNASE4, RNF115, RNF149, RNF150, RNF157, RNF19B, RNF207, RNF217, RNPC3, ROBO3, RORC, RP2, RPA4, RPE, RPH3AL, RPL3L, RPN1, RPS6KA2, RPS6KL1, RRAD, RRAGD, RRAS2, RSF1, RSPO3, RSRC1, RTN2, RYK, RYR1, RYR3, S100A1, S1PR5, SACK1A, SACK1B, SAMD9, SAP18, SASH1, SAT2, SATB1, SBK1, SCAMP1, SCARA5, SCCPDH, SCG5, SCLT1, SCN1B, SCN3B, SCN4A, SCN4B, SCN7A, SCRG1, SCRN1, SCUBE2, SDC4, SDR42E1, SEC14L2, SEC14L5, SEC22A, SEC23B, SELENBP1, SELENOI, SELENOT, SELP, SEMA3C, SEMA3G, SEMA6A, SEMA6C, SERAC1, SERINC5, SERP1, SERP2, SERPINA5, SERPINB6, SERPINE2, SESN1, SETBP1, SETMAR, SFRP1, SGCA, SGCD, SGCG, SGSM2, SH2B2, SH2D3C, SH3BGR, SH3RF3, SHANK2, SHANK3, SHB, SHC1, SHISA4, SHROOM2, SHTN1, SIAH1, SIRT4, SIX1, SIX2, SLC15A2, SLC20A1, SLC25A13, SLC25A17, SLC25A23, SLC25A32, SLC25A34, SLC25A4, SLC28A3, SLC29A2, SLC2A1, SLC30A7, SLC31A1, SLC31A2, SLC33A1, SLC35A3, SLC35F2, SLC35F3, SLC37A1, SLC38A5, SLC39A11, SLC39A6, SLC3A1, SLC41A1, SLC41A2, SLC44A3, SLC47A1, SLC6A11, SLC7A2, SLC7A5, SLC8A3, SLC9A9, SLCO1B3, SLCO5A1, SLIT3, SLITRK6, SLN, SLX4IP, SMAD6, SMAD9, SMARCD3, SMCO1, SMIM10, SMIM19, SMIM20, SMOC2, SMPD1, SMPX, SMS, SMTNL1, SMTNL2, SMURF2, SMYD1, SNAI2, SNAPC1, SNTA1, SNX21, SOAT1, SOWAHC, SOX17, SOX18, SOX9, SP5, SPAG1, SPCS3, SPIN1, SPIN4, SPP1, SPTB, SPTLC1, SPTLC2, SRL, SRPK2, SRPK3, SS18, SSR1, ST6GALNAC3, STAC3, STC2, STIM2, STK17A, STK17B, STK3, STK40, STRADB, STRIT1, STYK1, STYX, SV2B, SVIL, SVIP, SWAP70, SYNC, SYNCRIP, SYNM, SYNPO2, SYNPO2L, SYPL1, SYPL2, TACC2, TAF13, TANC2, TAP2, TASOR, TASP1, TBC1D8, TBCCD1, TBPL1, TBX15, TCAP, TCEA3, TCEAL2, TCN1, TCP11L1, TDRD10, TEF, TENM2, TENT5C, TES, TESC, TFCP2L1, TGFBI, TGFBR1, TGFBR3, TGS1, THADA, THBS4, THG1L, TIE1, TIGD2, TIMP4, TIPARP, TIPRL, TLCD3A, TLCD4, TLE2, TLK1, TLL1, TLR2, TM9SF4, TMEM100, TMEM106B, TMEM107, TMEM116, TMEM123, TMEM135, TMEM143, TMEM14A, TMEM158, TMEM17, TMEM170B, TMEM178B, TMEM182, TMEM220, TMEM268, TMEM33, TMEM38A, TMEM38B, TMEM40, TMEM51, TMEM52, TMEM68, TMEM87B, TMEM88, TMOD1, TMOD3, TMT1A, TMTC1, TMX1, TNC, TNFAIP8, TNFSF10, TNMD, TNNC1, TNNC2, TNNI1, TNNI2, TNNT1, TNNT3, TNS1, TNS2, TOGARAM2, TOM1L1, TOMM40L, TOPBP1, TOPORS, TP53RK, TPBG, TPM1, TPM2, TPM3, TPSAB1, TPSB2, TRA2A, TRDN, TREM1, TRIM5, TRIM54, TRIM55, TRIM59, TRIM6, TRIM63, TRIM72, TSC22D2, TSPAN13, TSPAN5, TSPAN7, TSPAN8, TTC39C, TTC8, TTLL1, TTLL11, TTN, TTYH2, TUBD1, TVP23B, TXLNB, TXNIP, TYRP1, U2SURP, UBAC1, UBASH3B, UBE2D4, UBE2V2, UBE3C, UBLCP1, UBXN7, UCHL1, UCP2, UFSP2, UGGT1, UMPS, UNC45B, UNKL, UQCRC2, USP13, USP2, USP30, USP43, VAMP8, VANGL1, VANGL2, VAV3, VEGFC, VGLL2, VIT, VPS13A, VSIG1, VSIG4, VWA5A, VWA8, VWF, WDR44, WDR45, WDR53, WDR72, WIPF3, WIPI1, WNK1, XIAP, XIRP1, XIRP2, XK, XKR4, XPR1, XRN1, YAP1, YES1, YKT6, YPEL1, YTHDF3, YWHAZ, ZBED3, ZBTB16, ZBTB24, ZBTB47, ZDHHC13, ZFAND2A, ZFYVE28, ZMYM1, ZMYND12, ZNF106, ZNF165, ZNF200, ZNF226, ZNF239, ZNF267, ZNF30, ZNF32, ZNF385D, ZNF397, ZNF451, ZNF471, ZNF501, ZNF540, ZNF556, ZNF562, ZNF703, ZNF746, ZNF853, ZNF879, ZNRF2, ZPLD1, ZSCAN18

Column: Table1.xlsx-Lightcyan-gene
Caption: Click here for additional data file
Genes (162): ACOT9, ADAM9, ADRB1, AIDA, ALDH18A1, AREG, ATP6V0D1, BLMH, BLOC1S6, BRAP, BRD7, BRIP1, C17orf75, C4orf36, C8orf33, C9orf40, CASP3, CCDC47, CCNJ, CD46, CDK8, CEP120, CKAP5, CNST, CNTNAP3, COA1, COA3, COP1, CREB1, CRTAP, CSNK2A1, CTNNA1, CYB5R4, DCTD, DEPP1, DERL1, DLAT, DNAAF10, DONSON, DPM3, DSG2, EXOC5, FAR1, FIP1L1, FZD3, GALK2, GDE1, GON7, GSPT1, GTF2F1, HAT1, HBP1, HEATR3, HMCES, HNRNPF, ING3, INHBB, INSIG2, ITGA4, JAK1, KATNAL1, KCNQ1, KITLG, KLHL7, LAPTM4B, LEO1, LIG4, LMAN1, LZTS3, MAD2L1, MAN1A2, MARCHF5, MARK1, MDFIC, MIA3, MIER3, MOSMO, MRPL50, MSANTD3, NAA35, NAB1, NDFIP1, NIPA1, NKAPD1, NKD2, NMD3, P4HB, PCGF6, PEX39, PICALM, PIK3C2A, PLEKHA2, PLEKHF1, POGK, POLE3, PRDM10, PTRHD1, RAB1A, RALBP1, RGL2, RHOA, RIOX2, RNF114, RNF14, RNF152, ROCK2, RPL29, RPS6KC1, RRM1, SAE1, SCOC, SEC63, SEMA3A, SEPTIN2, SGPP1, SKAP2, SLC22A17, SLC25A16, SLC30A5, SMARCA5, SOCS4, SP1, SPIRE1, STK11, STK38, STX16, SYNGR1, TAB3, TARP, TCAIM, TFCP2, THAP9, TIGAR, TIMM17A, TMEM230, TNFAIP2, TNKS2, TOR3A, TP53AIP1, TRNT1, TSN, TUBGCP5, TWSG1, TXLNG, UBE2J1, UBE4B, USP12, USP45, VCPIP1, VDAC1, VPS13B, WAPL, WBP11, WDR36, XRCC4, XRN2, ZBTB6, ZNF227, ZNF281, ZNF283, ZNF616, ZNF652

Column: Table1.xlsx-Lightgreen-gene
Caption: Click here for additional data file
Genes (488): A2M, AASS, ADAM32, ADAMTS12, ADAMTS16, ADAMTS9, ADAMTSL1, AFF2, AFF3, AGFG1, AGFG2, AGTR2, AHNAK, AKAP5, AKR1E2, ALDOB, ALG13, ALG9, ALK, AMPD3, ANKRD30BL, APBA1, APBB1IP, APCS, APOOL, APPL2, ARF6, ARL9, ASAH1, ASTN1, ATG2B, ATG4C, ATN1, ATOSA, ATP12A, ATP2B3, ATP6V1B2, BBS2, BMPR1A, BPIFB2, BPIFB4, BTBD3, BTN1A1, C1RL, C1orf50, C21orf58, C22orf23, C2CD5, C3orf38, C6orf58, CALCRL, CAMK2D, CAPRIN2, CARHSP1, CATSPER3, CATSPERB, CATSPERT, CCDC121, CCDC124, CCNL1, CCNL2, CCR9, CD79A, CDC14A, CDC27, CDH16, CFAP53, CFAP58, CFAP99, CHGA, CHP2, CHPT1, CHRM3, CHRNB3, CILP2, CIMAP1C, CLEC4D, CLEC4E, CLIP1, CLK1, CLMP, CLN5, COL8A1, COX15, COX6A1, CPM, CRHR2, CRIM1, CSRNP2, CT55, CTAG2, CUL1, CUL3, CYLC1, CYP2B6, DAOA, DDHD2, DDI1, DEFB124, DGKI, DIS3, DMBT1, DMRT3, DMRTC2, DMTF1, DNAAF3, DNAI1, DNAJC27, DPYSL4, DRD2, DYNC1LI1, DYRK3, EDAR, EDRF1, EIF5A, ELAC1, ELAPOR1, EOGT, EPB41L4A, EVI5, FAM107B, FAM124A, FAM217B, FAM241A, FARP2, FBXO3, FFAR2, FGF19, FGF5, FGG, FHIP2A, FKBPL, FMN2, FMO5, FNBP4, FOLR1, FOXA3, FOXP1, FUS, GADD45A, GALNT8, GATA2, GET1, GH2, GIN1, GIT2, GLCCI1, GLIS1, GLYATL2, GNA13, GNE, GNG2, GOLGA3, GON4L, GPRC5D, GRAPL, GRIA2, GRIK1, GRIN2D, GTF2H4, GUCA1B, GXYLT1, GYG2, H2AJ, H3-3A, H4C4, H4C7, HAO2, HFE, HHIPL2, HINT1, HINT3, HIPK2, HIRA, HIVEP2, HMGB1, HNF4A, HOOK3, HRH3, HSD17B3, HSPA6, ICA1, IFRD1, IFT140, IGFBP1, IHO1, IKZF1, IL18R1, IL19, INAFM2, INPP4A, INSL3, INTS10, INTU, IQCF1, KCNJ14, KCNJ3, KCNMA1, KIAA1671, KLHDC10, KLHL29, KLHL9, KRABD4, L3MBTL1, LASP1NB, LENG8, LEP, LHFPL3, LLGL2, LRRN2, LZTS1, MAGEA8, MAP10, MAP3K8, MARF1, MAST1, MAST4, MCAM, MCHR1, MCOLN1, MDM4, MED20, MFSD8, MKNK1, MOCS2, MRPL52, MSANTD4, MT-ND6, MTCP1, MTR, MTRR, MTUS2, MUC5B, MYO1A, MYO7B, MZT2B, NAP1L1, NBN, NCALD, NCOA1, NDST3, NDUFAF7, NEDD4, NGF, NIBAN3, NID1, NKTR, NKX6-2, NME5, NMT2, NOTCH2NLA, NOXRED1, NPAP1, NPAS2, NR1I3, NR2C1, NSF, NSMCE4A, NT5C1A, NTN5, NUB1, ODF4, OLFM2, OLFM3, OOEP, OPCML, OR3A3, OR5H1, OR6B1, OR8B8, PACRG, PALD1, PAQR7, PAX1, PAXBP1, PBX3, PCDHB13, PCF11, PCMTD2, PDE8A, PDIA2, PDSS2, PGBD1, PGC, PHF3, PIERCE2, PIF1, PKD2, PLCB3, PLEKHS1, PLPP5, PNLDC1, POLI, POLR3F, POU4F1, POU4F2, PPP1R12A, PPP1R1C, PPP6R2, PPWD1, PPY, PRDM16, PRDX2, PRKAB2, PROSER3, PRRC2C, PRSS58, PSMD6, PTCH1, PTCHD1, PTPN3, PXMP4, PXYLP1, PYM1, RAB11FIP2, RAB12, RAB40C, RABGGTB, RAD17, RAPGEF1, RAPGEF5, RASAL1, RBM5, RBM6, RBMXL2, RCBTB2, RCOR3, RFXAP, RHEB, RLN1, RMDN2, RNASEL, RNF146, ROPN1, RPAIN, RPAP2, RPGR, RPL27A, RPL36A, RPL38, RPLP2, RPRM, RSKR, RSPO4, RXYLT1, SAP30, SAR1B, SAV1, SCML1, SCN8A, SCO1, SDCCAG8, SELENOH, SEPTIN7, SERPIND1, SGIP1, SH2D4B, SIKE1, SIN3B, SLC13A2, SLC1A3, SLC1A4, SLC22A24, SLC22A9, SLC26A6, SLC30A8, SLC47A2, SLC4A8, SLC66A3, SLC7A3, SLC7A4, SLFN12, SMAD7, SMIM22, SMOC1, SMR3A, SNX18, SNX2, SNX25, SOCS2, SOX4, SPAM1, SPATA7, SPEN, SPINK2, SPIRE2, SPN, SPRED2, SPRR4, SRR, SSBP1, SSBP3, SSTR2, ST3GAL6, STK33, STK35, SUGP2, SUMF2, SUPT7L, TAAR2, TAF8, TAS2R16, TAT, TBX10, TCL1A, TCTN2, TDG, TDRD6, TDRKH, TEKTL1, TFAM, TFF1, THAP8, THOC2, THRA, TIAM2, TIGD4, TLCD2, TMCO2, TMEM128, TMEM132D, TMEM151B, TMEM67, TMEM97, TMIE, TMPRSS6, TNNI3K, TOX4, TRAM2, TREM2, TRIM42, TRMT13, TRMT9B, TRPV5, TSPAN17, TTF1, TUBE1, UPB1, UPF3A, USP24, UXS1, VAPB, VASP, VIM, VLDLR, VPS37A, WDR35, WNT9A, XPNPEP1, ZAN, ZBED8, ZBTB38, ZC3H7A, ZCCHC14, ZDHHC9, ZFP62, ZFR2, ZNF135, ZNF155, ZNF175, ZNF22, ZNF23, ZNF260, ZNF268, ZNF3, ZNF304, ZNF347, ZNF383, ZNF439, ZNF445, ZNF45, ZNF462, ZNF490, ZNF512B, ZNF528, ZNF566, ZNF567, ZNF570, ZNF684, ZNF708, ZNF771, ZNF792, ZNF81, ZNF84, ZNF862, ZNF93, ZSCAN1, ZSWIM1

Column: Table1.xlsx-Magenta-gene
Caption: Click here for additional data file
Genes (784): ABCB5, ABCC3, ABCG2, ACBD5, ACKR3, ACSL4, ADA, ADGRE1, ADGRF1, ADGRG2, ADGRG7, ADGRL3, AGR3, AHRR, AIFM1, AJAP1, AKNAD1, AKR1C2, AKR1C3, AKR1C4, AMDHD1, AMFR, ANAPC7, ANKFN1, ANKRD36B, ANKRD36C, ANKRD37, ANKRD45, ANKRD9, ANO1, ANO3, ANXA10, AOC1, AOPEP, AP3B1, AP4S1, AQP9, ARHGAP27, ARK2C, ARK2N, ASF1A, ASS1, ATPSCKMT, AZGP1, B3GNT7, B4GALT5, BAALC, BACE2, BAMBI, BBS10, BCAS1, BCHE, BCKDHB, BDNF, BDP1, BEND4, BEX5, BLTP2, BLVRA, BNIP3, BORCS5, BPIFA1, BPIFB1, BRD3OS, BRDT, BTBD8, C11orf65, C12orf60, C16orf46, C17orf100, C1GALT1C1L, C1QTNF12, C2CD4A, C5, C5orf63, C8orf48, CADM4, CALM3, CAMK1D, CAMK2N1, CAPS2, CAV1, CBLN2, CBR4, CCBE1, CCDC169, CCDC197, CCDC8, CCL23, CCL26, CCNA1, CCNC, CD163L1, CD207, CD55, CDC37L1, CDH12, CDH13, CDKN2A, CDKN2C, CEL, CEP15, CEP57, CEP95, CEPT1, CFAP263, CFAP300, CFAP54, CFAP70, CHL1, CHODL, CHRNA9, CHST1, CHST9, CIBAR1, CIRSR, CITED2, CLDN10, CLDN20, CLDN23, CLEC12A, CLMN, CMTM8, CNR1, CNTLN, CNTNAP2, COCH, COL28A1, COL9A3, COPG2, COX7B2, CPS1, CR2, CREG2, CRISP2, CRYBA2, CSAD, CSMD3, CSPG5, CSRNP1, CSRNP3, CT83, CTH, CXCL14, CYBRD1, CYP26A1, CYP2S1, CYP4Z1, CYREN, DAAM1, DACH2, DCAF4L2, DDC, DDX43, DDX6, DEGS2, DGKQ, DHFR, DHRS11, DHRS3, DIPK1A, DIRAS2, DLX4, DMAC2, DNAI4, DPP4, DUSP10, DUSP2, DUSP9, EBF3, EDDM3A, EEA1, EFCAB13, EHD4, EID3, EIF1AY, EIF2B5, EIF4G1, ELAPOR2, ELFN2, ENDOD1, EPB41, EPB41L1, EPHA4, ERAP1, ERC2, ERICH5, ERMAP, ERMN, EVA1C, EZHIP, FA2H, FAM133A, FAM184A, FAM185A, FAM219B, FAM227B, FAR2, FAT3, FAXC, FBXO38, FCAMR, FCGBP, FCHO2, FDCSP, FGF11, FGF2, FH, FKBP1B, FKBP5, FMO3, FNBP1L, FNIP1, FOS, FOSB, FOXA1, FOXC2, FOXD1, FOXL2, FSTL5, FYB2, FZD10, GABRG2, GABRP, GABRR1, GALNT10, GALNT14, GASK1A, GATA3, GCLM, GCNA, GCNT2, GDAP1, GGA1, GIPC2, GK3, GLDN, GLI2, GLMP, GLUL, GNAL, GNG4, GNRH1, GOLGA8A, GOLIM4, GPAM, GPHN, GPM6A, GPR143, GPR155, GPR26, GPSM2, GRIA3, GRK3, GSR, GTF2F2, GTSF1, GUCY2C, HACD4, HBEGF, HEATR5B, HELB, HELQ, HENMT1, HES1, HHAT, HIF3A, HIKESHI, HIPK3, HIVEP3, HLA-DQA1, HLA-DQB1, HLA-DRB4, HMOX1, HNF4G, HOMER1, HOMER2, HOXA5, HPGD, HRK, HSBP1L1, HSD17B12, HSDL2, HSPA12A, HSPA2, HSPBAP1, HTR2C, HTRA4, HYAL1, ICAM4, ID1, IDH3A, IFNE, IFNK, IFT70A, IFT74, IGFBP2, IGFBP6, IGFL2, IL17A, IL20, IL20RA, IL6R, IL6ST, ILF3, INPP1, INPP5D, INSC, INSM1, INVS, IRS4, IRX1, IRX5, ISL1, IWS1, JADE2, KBTBD3, KBTBD4, KCND3, KCNK5, KCNQ5, KCTD16, KCTD21, KDM4C, KDM5D, KIAA0930, KIAA1217, KIAA1549, KIZ, KLF12, KLHDC4, KLHDC7B, KLHL13, KLHL23, KRT19, KRTAP19-1, KRTAP4-1, KRTAP9-4, L2HGDH, L3HYPDH, LACTB2, LEF1, LETM2, LGSN, LIAS, LILRA3, LIM2, LIN28B, LINGO2, LOC389831, LPCAT3, LPGAT1, LRP4, LRRC49, LRRN4, LSM5, LTF, LUC7L, LURAP1L, LY96, LYPD8, LYRM9, LYSET, MAFB, MAGEA1, MAGEA10, MAGEA11, MAGEB1, MAGEB2, MAGEC1, MAGEC2, MAML3, MANEAL, MANSC1, MAP3K13, MAP7D2, MAP9, MATN2, MCCC2, MCL1, ME1, MEIS1, METAP2, METTL18, MGAM, MGAT4A, MGST1, MICALL2, MID1, MIGA1, MISO1, MKX, MLF1, MLLT10, MMP20, MNAT1, MNS1, MPHOSPH6, MPP4, MRAP2, MRGPRX3, MROH1, MSMB, MTCL2, MTERF4, MTFMT, MTRF1, MYB, MYEOV, MYL12A, MYLK, NAMPT, NANOS1, NAP1L2, NBPF8, NCR3LG1, NDP, NDRG4, NEFH, NEFM, NEGR1, NETO1, NGEF, NGLY1, NHLH2, NIBAN1, NINL, NKX3-1, NLGN4X, NLGN4Y, NLRP2, NLRP3, NLRP4, NLRP7, NOMO3, NPFFR2, NPR3, NR1D2, NR2E1, NRCAM, NRG4, NRXN3, NSL1, NSUN6, NTS, NUBPL, NUDCD2, NUDT4, NUMA1, NWD2, NXF3, NXNL2, NXPH2, NYNRIN, ODAM, ODAPH, ODC1, OLFM4, OPRK1, OR51E2, OSM, OSR2, OTUD7A, OXCT1, OXTR, PADI3, PAGE2B, PAGR1, PAK5, PAPPA, PARD3, PARP11, PATJ, PAX5, PAX6, PCDHB14, PCDHB2, PCDHB6, PCDHB8, PCLO, PCP4, PCP4L1, PCSK1, PCTP, PDCD2, PDPK1, PDZD2, PER2, PET117, PFDN4, PFN2, PGBD5, PGCKA1, PHACTR1, PHACTR2, PHACTR3, PHOSPHO2, PIGR, PIK3C2G, PINLYP, PIP, PIR, PITPNC1, PIWIL1, PKHD1, PKHD1L1, PLAT, PLCB1, PLEKHG4, PLEKHH1, PLLP, PLPPR1, PNMA1, POMZP3, PON3, POU3F1, PPA2, PPBP, PPP1R15A, PPP1R26, PRAME, PRDM11, PRIMA1, PROM1, PRR15, PRR15L, PRSS21, PRXL2B, PSIP1, PSMC3, PTCD2, PTGR1, PTPN20, PTPRG, PTX3, PWWP3A, PXDNL, QRSL1, RAB24, RABEP1, RAD52, RAPGEF2, RASEF, RASSF9, RBIS, RBM4, RBM43, RDH13, RDH16, RECK, RECQL5, RGP1, RGS17, RIMKLB, RIMS2, RIMS3, RLN2, RNF141, ROBO2, RPL31, RPP30, RPS4Y1, RTP3, RXFP1, S100A3, SAMD5, SAMHD1, SANBR, SAP30BP, SAXO2, SBSPON, SCAI, SCAND3, SCGB1A1, SCGB2A1, SCGB2A2, SCIN, SCN9A, SCRN3, SDK1, SEC11C, SEC23A, SEMA5A, SEPTIN6, SEPTIN9, SERPINE1, SERTAD4, SETD9, SH2D1B, SH3TC2, SHC4, SHISAL1, SIX3, SKI, SLC10A4, SLC12A8, SLC13A5, SLC16A2, SLC1A1, SLC1A6, SLC22A1, SLC22A3, SLC25A33, SLC25A45, SLC27A2, SLC2A12, SLC2A13, SLC37A2, SLC39A12, SLC5A12, SLC60A1, SLC6A15, SLC7A6, SLCO1C1, SMIM14, SMKR1, SNAPC3, SNRNP48, SORBS2, SORCS2, SORT1, SOST, SOSTDC1, SOX2, SPAG16, SPAG4, SPEF2, SPINK1, SPMAP1, SPMIP4, SPOCK3, SPRING1, SPTLC3, SPZ1, SRGAP1, SRSF12, STAP1, STATH, STEAP1B, STEEP1, STIM1, STOX1, STRIP2, STX11, SULT1E1, SUN1, SUN3, SYBU, SYCP2, SYCP3, SYNGR3, SYT1, TAF15, TAMM41, TAS2R45, TBC1D12, TBC1D8B, TBL1X, TBX18, TCEAL8, TCERG1L, TCHH, TDRD9, TENM4, TENT5A, TERF1, TET1, TF, TFPI2, TGFB2, TGIF1, TGOLN2, THBD, THNSL1, THSD7B, TIGD1, TIGD7, TIMM8A, TJP3, TLR8, TM7SF3, TMC4, TMC5, TMEM106A, TMEM156, TMEM178A, TMEM52B, TMEM64, TMPRSS12, TMPRSS3, TMTC4, TMX3, TNFRSF11A, TNFRSF25, TNFSF15, TNRC6B, TOX3, TP53, TP53I3, TPCN2, TPR, TPTE, TRAK1, TRHDE, TRIM31, TRIM52, TRIM58, TRIM9, TRMT10B, TRPS1, TSBP1, TSC22D4, TSLP, TSPAN1, TTC14, TTC29, TTC32, TTLL7, TUBAL3, TUSC1, TXK, TXNL4A, UBE2I, UBXN2B, UGT2B17, UGT8, UNC13B, UROS, USP9Y, UTP15, UTS2, VEZT, VGLL1, VIP, VPS41, VSIR, VSX1, VTCN1, VTI1A, VWC2, VWDE, WASL, WDSUB1, XCL1, XRCC2, YTHDC2, ZDHHC15, ZFP30, ZFY, ZFYVE21, ZG16B, ZHX2, ZIC1, ZMYM3, ZMYM5, ZMYND11, ZNF24, ZNF254, ZNF256, ZNF329, ZNF33A, ZNF345, ZNF350, ZNF366, ZNF385B, ZNF395, ZNF404, ZNF432, ZNF485, ZNF571, ZNF583, ZNF586, ZNF594, ZNF597, ZNF599, ZNF607, ZNF608, ZNF658, ZNF713, ZNF785, ZNF813, ZNF85, ZNF883, ZXDA
